Gene lists read by software from the paper's tables and supplementary files (Rummagene). Names were converted to human gene symbols, whatever the organism studied; row order is not kept.

Genes (28): ACTA2, BGN, COL1A1, COL1A2, COL3A1, COL4A1, COL4A5, DAB2IP, ELN, ERG, FBN1, LDLR, LOX, LRP1, MFAP5, MYH11, PCIF1, PLOD1, SKI, SMAD3, SMAD6, SMYD2, SORT1, TGFB2, TGFB3, TGFBR1, TGFBR2, ULK4
Column: v1.xml-Table_1-Gene

Paper: PMC6146054
